Paper: PMC8663782 (part 13 of 13)
Source: Rummagene, which extracts columns of genes from supplementary tables. Genes are given as human symbols even where the study used another organism, and not in the table's order.

Column: jciinsight-6-152288-s099.xlsx-epi_-_COVID_vs_fluA-Unnamed_20
Caption: Supplemental data set 3
Genes (1118): NOS2, CCDC191, APOBEC4, ANPEP, HLA-A, AGR2, HAGHL, SLC16A3, IPO11, IVD, MARCHF10, FYB2, BAIAP3, RPL24, RIGI, RIBC1, SLPI, SLC35C1, TMEM61, TGM3, ABCB10, WDR76, SMARCA5, SERPINB3, ATP1B1, AMOTL2, GPR155, TPBG, SH3BGR, KLK10, EFHC2, SAT1, ZNFX1, MT1E, RPL21, PLSCR1, ROPN1L, GNA12, BCAT1, C7orf57, ZDHHC2, MT1X, DYNLT5, POLI, ERMN, GSTK1, TSPAN19, TAOK3, CA12, CLMN, TEX9, DNAI7, ANXA11, PCDH1, CDKL1, DPYS, IPO5, ADGRF1, ENKUR, RNF8, DUOXA2, KIF19, CCDC181, IKZF2, RRAD, BBOF1, OASL, SPAG17, SP110, CCPG1, BST1, RCBTB1, PLEKHG4B, EPHX1, FABP5, SCPEP1, HERC6, TMA7, AKAP6, LARP6, PSD3, AVPI1, TRIP13, PRSS22, SUCLA2, RGS7BP, ELAPOR1, ARMC2, H1-2, POSTN, CASP1, CEACAM6, RHPN1, ISG20, TMEM231, STRBP, RAB36, TRIM25, CFAP53, NCOA7, SPAG16, UGT2A1, CETN2, NOC3L, FAIM2, ATP10B, CLIC5, DNAH9, RPL22, OSCP1, RTL8B, SLC3A2, CFAP157, SMARCAL1, ALAS1, MRPS18A, NDRG1, EFHD2, PACRG, MAD2L1, KYNU, RBM20, GLIS3, NUCB2, NIBAN2, RPS20, SCGB1A1, CFAP126, QKI, CLDN10, DNAI1, OTX2, NOP58, SERPINF1, IFT57, FBXO15, WARS1, SP140L, DRC3, SEC14L3, SELP, HELZ2, FAM216B, MT-CO1, TRIM22, ADAM28, KRT13, C21orf58, SPAG8, CTNND1, C1orf116, TTC16, CHEK1, CORT, FN1, MAP3K19, DHRS9, ALG10B, MUC21, ZWINT, CHL1, UGCG, SERPINB11, DUOX2, IK, HEY1, C6orf118, ATXN2L, SPINT1, GRN, HSD11B1L, B2M, AHR, CALML4, RPS6, ZBTB8B, TTLL6, NRP1, ANXA5, DNAH6, IL13RA1, CPA4, SRD5A3, C11orf97, SRSF7, PSMD9, CD302, EEF2, RAC1, PARVA, TSPYL1, DAW1, RECQL5, ADGB, TP53INP2, AKAP14, BTBD3, PSIP1, IFITM3, TACSTD2, RSPH9, UPK3BL1, ZBED11, LRRC43, SLIT1, OXSR1, F11R, PLEK, SLC60A1, NWD1, ARAP2, SCARB2, LAMB3, PLCB4, GOLM1, WDR93, VPS37B, FAM111B, C8orf34, C10orf67, SLC22A4, RHOQ, WDFY1, CEP55, SPINK5, NIPSNAP3B, H1-4, IGFBP3, ANKRD45, SLK, MFSD2A, ANKRD66, ARMC3, S100A10, RUVBL1, SLC23A1, APOL2, SLC12A2, ACKR3, PPP1R42, CFAP20, LRRC71, CD200R1L, SPATA6, BMP3, SORL1, PLEKHS1, CFAP36, ST6GALNAC2, AK7, JUN, ABCC4, ACTG1, RPL26, SNTN, STEAP2, MLF1, CIMIP6, MYCBP, PRRT3, CIMAP3, S100A16, PROS1, CREBL2, LRRC10B, TMEM14C, RPL27, DRC12, MYO6, POLQ, FAM107B, ZNF124, ANKRD37, PIERCE1, OAS3, TCN1, DUSP10, DNAH12, EFCAB12, CFAP52, EPAS1, PLCB2, MAP3K8, H1-0, SPATA7, CCBE1, DNAH3, NME5, BTN2A1, DZIP3, DYNC2H1, CFAP144, LMOD3, RPS10, RAB3B, ID2, A2ML1, GCOM1, EEF1A1, DSC3, TLE4, DNAAF6, RPL30, RASSF6, DYNLT2B, RPS23, ANXA1, FAM81B, ACSM3, CTTNBP2NL, CFAP57, CERKL, CDH2, TCEAL3, HDGF, DDTL, CFAP46, FUT2, THNSL1, SELENOP, OXTR, TMEM232, CYSLTR1, IGFBP7, HACD4, ZMYND10, EFCAB7, PPOX, SRRT, FER1L6, KRT15, CD55, GPSM3, COXFA4, TNFRSF1A, ST6GAL1, UBE2L6, WDR49, ST3GAL4, AKAP13, MAN1A1, MEF2C, CYB5A, TNC, GPRC5A, CDCP1, ITGB8, B9D1, SAA2, SEMA5A, TMEM190, GPR87, NFE2L3, CFAP44, CFAP100, MORN5, GDF15, LIPH, ECRG4, ARHGEF33, ITPKC, NELL2, ZNF214, FARSB, DMAC1, LDHA, KRT24, TPM4, RPS21, CBX5, DNAH7, DUT, TTC6, SNCA, LGR6, FOXC1, HJURP, MAP9, ODAD2, CFAP99, CH25H, MDFIC, IFT56, SFN, MADD, C11orf16, LRRIQ1, TUBB4B, TJP3, DNAI2, DRC11, CKAP2L, APOL6, CLXN, SAMD9, ANKUB1, AKNA, NFIB, ADIRF, UBE2T, DNAAF3, NTS, VWA8, CTNNAL1, PRR18, ST14, SEC14L2, RPL22L1, STOML3, PLXNB2, RPL23, OPTN, CCDC81, MX2, SLC9A2, TEKT4, CDKN2B, TMPRSS11A, CCDC146, LPAR3, DYNLL1, C6, ZMYND8, MRPL57, CMAS, TMEM131L, ENPP3, CNP, ICA1, DCDC2B, IER2, BPIFB1, TRIM61, PSENEN, TMEM213, GP1BB, UQCR10, SAMD3, DEUP1, JUNB, RHOBTB1, APELA, CTSB, LMO2, GPX2, CFAP90, KIF20B, GAS1, MAPRE3, RPL17-C18orf32, ODAD1, MNAT1, IFT54, RPL13, CFAP300, SRD5A2, LYNX1-SLURP2, CCDC74A, CFAP58, RPL15, OXCT1, CFAP263, REL, RSAD2, FRMPD2, ADAR, RAB4A, SLC6A14, HYDIN, MORN2, DUSP5, RSPH4A, CFAP73, S100A14, SLC16A7, SPMIP6, MX1, CMPK2, STAT1, TSPAN8, TUBA1B, GAN, GATM, RPSA, SPEF1, C12orf75, HLA-E, NEK5, FILIP1, STK38, CYP2J2, WDR54, VWA3A, RPL13A, FMO2, DCDC1, CR1, ISG15, DCLRE1C, LCN2, DUSP4, KCNRG, TMCC3, MTARC2, DNPH1, TTC9, C10orf95, UBXN10, LRIG1, VSIG2, FSD1L, TFF3, DDX60, MAP1A, CAPS2, STK10, SEPTIN5, PKIG, LDLRAD1, HOATZ, C16orf89, IFI27, TUBA4B, RPL41, DNAH2, EMP1, B3GNT9, EGR2, CFAP43, CFAP107, INHBB, BRCA2, ANO1, SEC14L6, BPIFA1, DGCR2, TOM1L1, FOXJ1, ATP5MJ, CDHR4, BBS5, MOGAT2, SPATA18, ARRB2, CTXN1, FIGNL1, SAMD9L, COL6A1, FANK1, TMT1A, DYNLRB2, CFAP69, PARP9, SPAG6, MED30, STK33, S100P, MTSS1, ECT2L, IL20RA, ATP1B3, RPS27A, SLCO1A2, SPECC1, CFB, KREMEN1, FAM227A, STIM2, PCM1, MAK, IL1RN, SECTM1, DAB2IP, CFTR, RACK1, TNFAIP2, KRT80, CABCOCO1, BASP1, SQSTM1, ELF5, EGR1, HSPA2, AFF4, TMPRSS11D, BCAS1, DNAJC12, CAP1, SCEL, CFAP95, MS4A8, FABP6, RP1, CHRNA9, FOS, JARID2, IFI6, RFX3, AKR1B10, XDH, MBOAT2, CFAP70, IFT46, MXD1, DZIP1L, NEK10, RND3, PLAAT4, CCDC39, GNAI1, DRC9, WDR38, S100A9, HLA-DQB1, NEK11, SPA17, MUC20, HIVEP2, NGRN, GSTA1, PADI1, CXCL1, RNF213, DUSP6, HM13, SNX9, SDCBP2, IFIT3, NAT14, DNAI3, DNAAF1, GSTA2, AGBL2, BAZ1A, DDIT4, RPL34, PTMA, PBX1, KRT7, PRR29, APOBEC3A, PGRMC1, CHST9, CMBL, ACSL1, TTC29, COL28A1, EPHA2, RPL35A, FUT3, DLEC1, CRIP1, H1-3, FMO3, SOX2, GCNT3, SULT1A1, TUB, RGS22, LRRC23, GPX6, NAPRT, ENTPD5, KRT4, DMRT3, LCA5L, FRMD4B, DZIP1, SKA3, CCDC17, RIBC2, RPS4X, LYRM2, MAP6, LIPA, MRTFB, DIS3L, RPS9, ALOX15, RPS24, AZGP1, RPS3, RPL39, PLEKHA5, SLFN5, ELF3, CAPN13, SESTD1, EEF1B2, TIMP3, FAM107A, TMPRSS4, RAB27B, RPS25, GRAMD2A, DNAI4, PTK6, LYPD2, SLC31A1, STX2, DRC10, BTG2, RSPH1, PYGB, EPS8, SPRR3, CAPSL, FMO4, RPS8, HLF, CPEB4, RPS14, LYPD3, CFAP47, NFAT5, EPSTI1, CHP2, IL5RA, IL19, NUCKS1, CADPS2, GAS2L2, FUT6, TACC2, FZD4, RIIAD1, ADIPOR1, DIAPH3, ERBIN, RPS2, MNS1, LPCAT4, DNAH10, PIP, SSPN, SERTAD4, CFAP298, GBP1, EPS8L1, HDAC9, RESF1, CLNS1A, CENPF, SH2D4A, CFAP45, EFHC1, SLURP2, IFT88, UPP1, CENPK, ATF3, PPIL6, S100A4, PARP14, FAT1, NECTIN4, TMEM14A, EFCAB10, INAVA, STS, MICOS10, SSX2IP, PPL, APOL1, GPM6A, STOX1, SDK1, STK24, RBP1, DTX3L, TOGARAM2, KCNQ1, GPCPD1, RPS26, EPS8L2, TYMP, KRT6A, TJP1, DNAAF11, AFF1, RDH10, HOOK3, VAMP5, EVPL, BMPR1B, PPP1R9A, RPLP1, ZNF626, VSIR, ZNRF2, KLF5, CFAP251, CCL15, RPL9, HLA-B, RAP2C, CFAP299, NAMPT, RAB20, SDCBP, NT5C2, MAGI3, RSPH3, DHRS3, HHEX, NPTX2, SHLD2, TXN, COL4A5, AZIN2, PTPRF, NDUFA2, HACD3, KLHL6, CCDC40, SERPINB2, TOP2A, RABL2A, GSDMB, QSOX1, SLFN13, CEACAM5, RPL5, CCDC30, ABLIM1, PTGFR, DTHD1, ATP5IF1, ZBBX, IFI44L, TMPRSS11E, RALB, ABCA1, BRCA1, RRBP1, HCAR2, TIMP4, RPS3A, TUSC3, RPL6, ATP2C2, AGR3, FOSB, DIXDC1, H2AC6, KRT23, LRRC73, IFT38, TMBIM4, WIPF2, ASS1, PDLIM5, SPATS2L, TPPP3, HCCS, DRC1, BNIP3, FAM3D, EML1, CFAP276, RPL7A, TACC1, MYO1E, APOL3, RPL10A, NMU, GBP2, IFT22, NPHP1, TENT5A, TM4SF1, EEF1G, CSPP1, MSI2, FUZ, SYTL2, DNAL1, ANKRD36C, ERICH3, PIH1D2, WASL, BMPR2, SLC6A9, CCDC170, PIM3, MOK, TCIRG1, ANK3, LCA5, RAB9A, HLA-DRB1, RHOC, RELCH, NCAPH, RYR3, GNE, CDK14, FBXL13, PRDM1, XAF1, ENAH, TMX4, DNAL4, DNAJB13, MALL, ZNF503, DZANK1, WFDC2, PCP4L1, BIK, GRHL3, SLC27A2, CTSD, SLC7A2, UGT2A2, GBP5, LRRC18, IFITM1, SLC26A2, NECAB1, LGALS3, CNTRL, DNAJA4, NOC2L, PTPRN2, MAOB, PFDN5, MUC4, KCNJ1, DNALI1, HCN4, HBB, CEP290, NCAM1, CCDC80, MSTO1, GALNT5, TTLL12, TSGA10, IFIT1, PGD, PPP1R12C, OAS2, SYT8, CDKN1A, IRF1, SPNS2, IDO1, ENPP5, DNAH11, ANOS1, TRIM38, C2orf81, CEP126, RPL7, RPL12, SDC1, EIF4G1, SDR16C5, IFIT2, RIMS1, CC2D2A, GSR, TEX26, GPR153, HLTF, NRARP, PML, KBTBD7, MUC5B, ODAD4, CROCC2, PROM1, MYO5B, F3, LY6D, LMO7, TMEM200A, MSMB, TUBA1A, CIMIP1, TCF19, LRRC8A, YEATS4, ZNF273, SGK1, HK2, TSNAXIP1, CLIC6, NCCRP1, SYNE1, SMCHD1, LRTOMT, MT-ND3, RPS27, ZFP36, CFAP161, LZTFL1, C1orf87, IGFBP5, SLC1A3, SLITRK4, GDPD3, MAL, PSCA, RPL38, ZNF185, ASCC2, CACYBP, RPL37A, RPL4, FAM229B, MMAB, CFAP54, KCNH1, TEKT1, ATP7B, ST6GALNAC1, CAPS, FAIM, DYDC2, TXNRD1, CDH26, FA2H, CFAP77, CFAP221, AKR1C2, TAP1, CFAP91, MGLL, LKAAEAR1, COXFA4L3, MUC1, SPEF2, ZFP36L1, RAB11FIP1, TRIM16, C6orf132, WFDC6, IFI44, TOR1B, TMSB4X, IQUB, TCF4, MYBL2, LAMTOR1, GBP3, MRI1, CDC20B, LRRC49, SVOPL, HSPH1, SLC12A6, CIBAR2, TMEM107, EFHB, USH1C, STK39, METRNL, MFSD8, SAXO2, LY6E, DNAH5, HSPB8, PCDH19, SLC28A3, AGFG2, PDZK1IP1, OAS1, TIPE1, DCLK1, APOO, RPGR, CAST, DNAJC10, OCLN, FOSL2, RHOB, TRIB2, DSG2, PLEKHB1, MRPS31, STXBP6, MCM2, SELENBP1, DRC2, CIB1, FBXO32, MT3, CFAP206, IGFBP2, ERICH5, BEND5, FGF20, LRP10, CATIP, PROM2, LRRC46, NDUFB1, F2R, PDE8B, DUSP1, NR2E1, PHLDA1, MACC1, ANKRD62, PRDX5, KIAA2012, CYFIP2, NIBAN1, CDHR3, PTPRH, CAPN2, SASH1, INTU, ARL3, IFT81, PCYT1B

Column: jciinsight-6-152288-s099.xlsx-epi_-_COVID_vs_fluA-Unnamed_25
Caption: Supplemental data set 3
Genes (850): UBE2R2, OCLN, LMO2, SPRR1A, TRIM22, CLDN17, LAMC2, C11orf96, KRT17, CREG1, RALGPS2, NEK7, IFI27, CKB, SLC17A5, HOMER2, IGFBP5, LURAP1L, UBQLN2, IKZF5, SFRP1, SCNN1D, PEG10, FAM222A, MX1, FNBP1L, ZFY, CP, KLHL41, OSBPL9, PERP, PRSS3, STK40, SLC16A10, FUCA1, APLP2, MAST4, SLFN5, MESD, DYNLL1, RCC1L, HELZ2, NT5C3A, OSER1, B3GALT4, HACD3, NUCB2, NDUFA6, CPE, STAT1, GPX3, ADGRE5, KLF5, CDC50B, CPA4, MSMO1, SEC31A, SEC24A, HLA-DPA1, RAB38, GRPEL2, CTSH, SERINC2, CYP24A1, GEM, NOS2, BRD2, BICDL2, DHRS3, LYN, KLK13, BANK1, STAT2, DAPK1, ATP6V1C2, TMEM154, CCDC82, ALG13, USP38, SPRR2D, PRDX6, APOL2, TMPRSS2, SCG2, CACHD1, FAM180A, WARS1, SEMA3C, SLC23A2, CD68, DNAJB1, ACADVL, FAM3C, SPINK6, HIRA, HSH2D, SNX4, ARF4, NDRG4, AJUBA, ADAR, MACROH2A1, MUC21, CRLF1, SOWAHC, KCNN3, TMEM140, LDLR, PPM1K, NME4, TMPRSS11D, S100A16, LPIN2, PSMA3, MLLT1, CXCL6, FOLR3, HACD2, FBXO11, ANKRD22, ATP1B1, TMEM86A, DDX60, HSPB8, CCDC190, PYURF, NPC1, IL33R, FTL, SLC25A5, ABCG1, STK38L, KLK5, PSMB8, SUCLA2, PPARD, DYNLRB1, TMEM79, MTHFR, ST3GAL1, OSTC, GCH1, ELOB, INSIG1, SYNE2, THRB, SAMD9, RPS4Y1, SLC22A23, BDH1, TOMM70, CALD1, PDLIM1, H4C8, GLA, RAB5IF, NDUFB7, ZNFX1, STARD5, RASAL2, IRF7, KLK10, GTPBP2, PCBP1, PTPRJ, MAFK, MYO5A, DVL2, IFI35, PMAIP1, MAP3K8, CDK14, CRCT1, SPRR2E, IFIH1, PLSCR1, ELK3, CLCA4, FLNC, IL36RN, MR1, CMPK2, MZT2B, PCM1, FOXO3, KRT23, H1-0, PTAFR, IDO1, CCDC88B, SLC6A14, GBP6, SMOC1, EPG5, IFRD1, TP53BP2, SOD2, GNL3, MYO1E, GAN, ATP2B1, OAS2, SF3B5, EIF4B, ZBED6, PTER, PPP1R10, GBP4, ACAA2, GLS, MOB1A, UPK3BL1, BNIPL, PTPRK, APOL6, GPX2, ITGA2, YIPF4, TOP1, CCDC6, MUCL1, DSG3, SP110, STX11, RGS1, ETV7, B2M, TMTC1, NTN4, KLK7, MT-CO1, RPL41, BST2, CNGA1, PAIP2, PDZD2, PARP12, OTUD1, CLIC4, PFKFB2, SFN, S100A11, ARHGEF37, BRI3, TMBIM1, LIPH, IFIT3, KLK11, IMPACT, HSP90AB1, CBX4, PPP2R2A, IFITM2, CSTB, PTGS2, ABHD5, CCDC97, TARS3, LEPROT, ANXA2, GAS7, RPS27A, SLC15A2, B3GALT5, SLC39A2, KPNA7, ARSD, CEACAM7, CPEB2, OXR1, NDUFAF1, NLRC3, TGM2, KRT10, MYO5C, ZNF395, HDAC2, ATG9B, IRS2, C2orf42, SNX30, PTPN13, TMEM127, ASPRV1, FRMD8, IL36A, STAT3, CNPY2, SKAP2, TRIM21, SCNN1G, RBMS1, IRAG2, PYGB, F2RL1, LPIN1, TSPAN3, ACAA1, EIF2AK2, CLDN4, DUSP4, SLC35F5, WDR26, ZC3H11A, AMPD3, GADD45A, CHAC1, CA2, NUPR1, CSNK1A1, NECTIN4, ANXA1, MED13, EML1, SPRY4, CLIP2, CLTRN, ADIRF, IFIT2, OVOL1, OAS1, B3GNT6, MCL1, CTSD, STOM, TPST1, ITM2B, RMND5A, ST6GALNAC1, BAMBI, DSC2, HBB, TSPAN1, SQLE, GCNT3, CTH, MPZL2, IFI44, RAET1L, HLA-E, BATF2, ADGRF1, FST, CXCL10, FER1L6, MAD2L1BP, MMADHC, LUC7L3, ESPL1, SCGB1A1, TMBIM6, OTUD7B, QSOX1, NRIP3, TDRD7, NMU, SULT2B1, S100A9, UBE2H, SQSTM1, CYSRT1, EPSTI1, ALMS1, MT-ND3, HAL, HMGB1, EVL, GPT2, EPB41L5, RTP4, CLDN12, WFDC2, ZNF770, ITPKC, RPL13A, MAP2, KRT80, CD59, PHLDA3, NCF2, COXFA4L3, RCN1, LSS, CYP2E1, MCF2L2, DMKN, TIMM22, SERTAD1, NAT9, IFIT1, CEACAM1, KLF3, PLEKHM1, IFITM1, MCUB, NDFIP1, CFH, ST14, DIPK2A, SF3B1, WASL, AFF4, KIF13B, CDH26, GATA6, ZBTB38, SECTM1, S100A2, DICER1, RNASE7, ISG20, TRANK1, RPS19BP1, KRT6C, FXR1, GBP2, ZCCHC2, RAB11A, SEMA3B, XAF1, WDR83OS, MORF4L1, DDI2, UBL3, DDX60L, B4GALT4, SGPP1, AFF1, ZNF217, PAQR3, FNIP2, KRT15, CGN, TIMP2, NXN, SLC26A4, STX10, EZR, CD177, CD109, PCSK5, POF1B, SYBU, SPRR2A, SUPT16H, GBP5, PPDPF, RPL21, CD47, B3GNT2, BATF, VAMP5, RANGAP1, EFR3A, IFI6, MICU2, PPM1G, GPBP1, CD79A, PSMA5, SLC5A8, HM13, RPS25, TRAFD1, C6orf15, SOCS1, SMURF1, CERS6, KLK6, PCDH7, CALML3, KRT6B, IFNLR1, AKAP9, SACK1D, ETNK1, IMPA2, RPL34, HYCC2, MT-CYB, INSR, CASP3, SDCBP2, ACP7, SLC35E2B, TSC22D2, ZMYND11, UPP1, HES2, CHMP5, KLF4, VCF1, CXCL17, EPHB3, MARCHF5, SP1, PLPP1, PSMC6, CACYBP, RESF1, HSPA6, UBE2L6, VDAC2, LIMK2, F3, CKS2, GALNT5, YBX1, H2AC17, KRT24, USP22, DOCK1, HLA-DPB1, PARP4, DDX46, HECTD1, AP5B1, LY6E, NEFM, LSM5, RNF5, UACA, PARP14, TNFRSF10A, MPZL3, REPS1, C2CD4A, ANKRD10, PSMF1, SLC2A12, RPTN, PTPRC, RPS14, ALDH1A3, NLRC5, MLLT3, MARCKS, ME1, CHI3L1, AQP3, ZDHHC2, TUBB, MAF, FAR1, SERPINE2, SLPI, HLA-A, SPECC1, GJB4, SHARPIN, SAMHD1, MS4A1, SWI5, SLC20A2, RAI14, CAPN2, NAPRT, KHDC4, GULP1, AKR1B1, GPAT3, RMND5B, PARP9, GJB3, IFITM3, EPS15, NR4A2, UQCR10, PABPC1, RDX, MGAT4A, CTSV, NT5C2, GTF2A2, HIF1A, FOXO1, HLA-DQA1, DCAF7, KLK8, VMP1, MALL, GLO1, SPATA13, MYD88, C1orf116, MBD1, ITSN2, IRF1, GRHL3, SMCHD1, RCAN1, TMPRSS11B, CD24, APOL1, LYPD3, ARRDC2, CIB1, HMGCS1, CCT3, SLC4A11, RDH10, STK39, SLC44A1, PPP2CA, SERPINB11, HCFC1R1, CD9, HS3ST2, URI1, NOS3, MASTL, ARL6IP5, HSPA8, PSMB9, PSCA, POLD4, ATP5MC2, MT-ND5, ABTB2, IFI16, BLZF1, DHX9, RPS27, FCRL4, PSAP, PAQR4, TAX1BP1, ALOX12, CPPED1, TRIB2, SERPINB3, DEPP1, GNAQ, EREG, ENTPD6, TNFSF10, MMP13, AGFG1, AIM2, HERC6, GAB1, IFI44L, PTPRE, TJP1, SAP18, MSMB, RIGI, ISG15, RRAGD, HBA2, POU2F3, MYZAP, TINAGL1, LIPG, RRAS2, CHD2, ELL2, ABHD12B, RPLP1, HEMK1, FEM1C, MARCHF9, SPATS2L, PNMA1, TRIM25, HMOX2, CLIC3, DSC3, LAMP3, SPTSSA, KIT, SBSN, RANBP9, ZNF641, ARL5B, CFLAR, VSIG10L, ZC3HAV1, PDK4, ABL2, UBE2D3, SULT1B1, OAS3, ARPC1A, PRRG4, CD200R1, PKIG, ALPL, TOB1, RPS20, DTX3L, S100P, MFF, SAMD9L, KRT6A, FEM1B, TP53INP2, IQGAP1, PKP1, CD48, SPRR1B, ANKRD65, MRPL49, MREG, DUSP14, AKIRIN2, RPS27L, IL36R, AZGP1, MX2, PDLIM2, ERRFI1, GMPR2, TRIM40, UTY, STING1, RIPK4, LAP3, PCDH1, CFL2, ELF1, HR, LYPLA2, ENTPD4, DDX3Y, CPD, ACVR1, PLBD1, LAMTOR1, ZNF426, GBP1, CYP4F3, NDUFA5, ZBP1, ARK2N, GSPT1, FLT1, SMS, KLK12, DHX58, UPK1B, ZDHHC13, SRI, RNF103, PADI1, HSP90AA1, ZNF554, LGALS3BP, MRPS16, EIF1AY, TJP2, TMCC3, XRN1, TACC1, NUDT4, KATNBL1, TTC39B, TMEM106B, DUOX2, DDX3X, BAG1, SLC38A2, MBIP, PTPRCAP, RSAD2, RAB1B, PPIF, KIF2A, OPTN, BTG1, PRDX4, RPL29, PIM1, FAM25A, ACE2, PELI2, PLS3, AFAP1, E2F2, ST6GAL1, TCN1, LDHA, FCRL5, SLC10A6, RHOC, LRATD1, PHACTR4, NAA10, FAM107B, CLU, ADGRE2, FNBP4, DSG2, ITPRID2, RBBP7, PPP1CB, VWF, ARID5B, DHRS7, RPL27, TGIF2-RAB5IF, FDPS, IDI1, IL22RA1, OXSR1, HBEGF, OASL, GRPEL1, SDCBP, ESYT2, CTSL, RPL26, ARID4B, KLHL21, FBXO6, SIK1, LCN2, KRT14, BMAL2, IL1B, MGAT1, FCGBP, TAP1, ALDH1A1, DENND2C, PGAP2, LIPK, CLDN23, MLKL, DKK1, UGDH, BCAS1, PHLDB3, ZFYVE1, TYMP, SRP72, TOMM7, MIER3, MYH9, HYCC1, TNFRSF11B, MAL, SPINK7, MSRB1, DDX52, GTF2IRD1, AP5S1, KDM6A, SP100, IFIT5

Column: jciinsight-6-152288-s099.xlsx-COVID_unk_cells-Unnamed_6
Caption: Supplemental data set 3
Genes (191): KPNB1, HSP90B1, HNRNPC, VIM, SUMO2, KRT18, YWHAE, HNRNPA3, HNRNPU, UBE2D3, GAPDH, RPL17-C18orf32, RPL21, RAB1A, KRT8, RBMX, SMARCA5, PSMA7, NAA15, PPP1CB, TRIP12, PAPOLA, EIF1, CCT4, EIF4G2, ANXA1, HNRNPA2B1, ARPC2, SRSF3, DDX5, CCT8, SFPQ, DDX3X, GLS, SYNCRIP, RPS27A, ETF1, RPS15, HSPA5, ARHGAP5, TUBA1B, CSNK1A1, SLC25A5, TPT1, PTMA, VDAC2, GSPT1, PSMA3, GMPS, RPS6, TUBA1A, EIF5, ACTB, HMGA2, SET, RPL19, HMGB1, RPS24, SSR1, CSDE1, YWHAQ, CNBP, RPS14, HSP90AA1, BTF3, KPNA4, EPRS1, KIF5B, MYL6, PRDX1, CAPRIN1, OAZ1, MBNL1, SLC25A3, ATP5F1B, ANXA2, NAP1L1, EEF1A1, HSPE1, YBX1, CAPZA2, SPTBN1, EZR, RPL10, RPL11, RPL12, CDC42, SPINK5, HNRNPK, ACTR3, TMSB4X, NPM1, EIF3E, RPL32, RPL9, FOS, RHOA, RPS15A, BCLAF1, HNRNPM, HMGN2, CAV1, BZW1, TM9SF3, RPL8, NUCLEOLIN, RBMS1, TRA2B, RPL15, SF3B1, MAT2A, SERF2, RPS25, HSP90AB1, CALM1, UBE2K, YWHAZ, DEK, RPL5, TXN, PSMD1, H3-3A, EEF1G, YY1, BAZ1A, HNRNPDL, ATP5MC1, RPL4, ATP5MC3, PTP4A2, CFL1, PCBP2, CHD4, NUCKS1, RPS19, RPL27, KTN1, PABPC1, HSPA8, H3-3B, HNRNPH1, RPS3, DYNLL1, DDX1, CALM2, CTNNB1, HNRNPD, RPS4X, ENY2, RPL18A, VCP, CLTC, CANX, PPM1G, CCT2, PDIA3, EIF4G1, PA2G4, SERBP1, NACA, FTH1, IPO7, RPS9, SRSF2, TMSB10, MTDH, RPL24, GNAS, RPS12, SLC20A1, RPL13A, BCL2L2-PABPN1, PTGES3, H2AZ1, HNRNPAB, RACK1, SKP1, COX5A, EIF3A, HNRNPR, RAB10, RPLP1, TPM4, RPS3A, HSPA4, HECTD1, ACTG1, RPLP0, PPP2CA, HSPD1, RPL34
